Paper: PMC10121746
Gene lists read by software from the paper's tables and supplementary files (Rummagene). Names were converted to human gene symbols, whatever the organism studied; row order is not kept.

Column: v1.xml-Table_3-Gene_symbola
Genes (5): CD40, IRF5, PPP3CC, PRF1, CAT
